Paper: PMC3417088
Source: Rummagene, which extracts columns of genes from supplementary tables. Genes are given as human symbols even where the study used another organism, and not in the table's order.

Column: v1.xml-Table_I-Gene_Symbol
Genes (13): BAMBI, MYC, DKK1, MCM7, DLK1, MCM5, PCNA, MCM6, RPA1, CCNA1, CCND2, MCM4, PLK1
